Paper: PMC3835105
Source: Rummagene, which extracts columns of genes from supplementary tables. Genes are given as human symbols even where the study used another organism, and not in the table's order.

Column: cancers-02-00794.nxml--Cytokine
Caption: lines secreted IL-8 and TGF-β, and 95% secreted VEGF-A as can be seen in **Table 1**  Incidence of cytokines detected in the spent medium of human melanoma cell lines after seven days of cultureIL-8IL-6OPNTNF-αIL-10GM-CSFIL-1 αIFN -αIL-15IL-4IL-13IL-17IL-18IFN-β
Genes (8): IL17A IL15 IL18 IL4 SPP1 IL13 IL10 IL6
